Paper: PMC3784436
Gene lists read by software from the paper's tables and supplementary files (Rummagene). Names were converted to human gene symbols, whatever the organism studied; row order is not kept.

Column: pone.0076036.nxml--Gene; pone.0076036.pdf-1-Unnamed_0
Caption: The primer sequences were designed cross-intron, and PCR amplification product sizes are described in **Table 1**  Relative-quantitative PCR sequences on identification of HTERT-AEC II cellsHTERTSP-ASP-BSP-CGAPDHTNFIL-6
Genes (5): TNF, SFTPC, SFTPB, IL6, GAPDH
